Paper: PMC12081241
Source: Rummagene, which extracts columns of genes from supplementary tables. Genes are given as human symbols even where the study used another organism, and not in the table's order.

Column: Table1.xlsx-SNV-Unnamed_1
Genes (131): ABCA12, ACAN, ACO1, ADGRD1, ADGRE1, AFF2, AFTPH, AGRN, ALMS1, ANAPC5, ARHGEF28, ASPH, B4GALNT3, BSN, CACNA1B, CACNA1E, CASK, CCDC81, CD19, CFAP47, CFAP54, CHRNB4, CPLANE1, CPT1A, CREB3L1, CROCC, CRYBG3, CTNNA2, DENND4A, DENND5A, DEUP1, DOCK11, DPP6, DRD2, EIF4B, EIF4G1, ERVMER34-1, FAM161A, FAM50B, FBXW11, GABRE, GAS2L3, GKAP1, GOLGA3, GPR68, GRPR, HBB, HMGXB4, HRNR, IGSF8, IL31RA, ISM2, IVL, JADE1, KCNA3, KCP, KDM1B, KIAA0825, KRTAP25-1, LARGE1, LGR5, LOXL2, LPIN3, LRP1, LRP1B, LRRIQ4, LRRK2, LYL1, MAP3K19, MAP3K2, MAP4, MARK3, MBTPS2, MERTK, MET, MGAM2, MICU3, MYH6, MYH7, NCR3, NF1, NHERF2, NME4, NOTCH1, NOVA2, NPFFR1, NR1I3, NXPE4, P2RY1, PCDHGB6, PCNX2, PDE1C, PLEKHG3, POM121L2, POSTN, POU2F3, PPP2R2A, PROB1, PSG5, PURA, PURG, RAI1, RNF216, RPS6KA4, RYR2, SCNN1D, SCTR, SELENBP1, SFXN3, SIGLEC6, SLC12A3, SLC17A8, SLC24A3, SMARCA2, SMURF2, SNCB, SNX20, SPAG17, SSH3, SSTR1, STYXL2, TMEM185B, TNXB, TOPAZ1, TRABD2A, TTN, TUT1, UNC5CL, UNC79, ZDHHC18, ZNF184
